Paper: PMC12014555
Source: Rummagene, which extracts columns of genes from supplementary tables. Genes are given as human symbols even where the study used another organism, and not in the table's order.

Column: fcell-13-1507171.nxml-TABLE_1-M6A_regulators
Genes (10): FTO METTL16 METTL3 WTAP IGF2BP3 YTHDF2 YTHDF1 ALKBH5 YTHDC2 METTL14

Column: fcell-13-1507171.nxml-TABLE_1-Ferroptosis-related_genes
Genes (6): SLC3A2 ACSL4 GPX4 TFRC SLC7A11 ATF4

Column: fcell-13-1507171.nxml-TABLE_2-M6A_regulators
Genes (6): METTL14 YTHDF1 IGF2BP3 YTHDF2 FTO METTL3

Column: fcell-13-1507171.nxml-TABLE_2-Target_gene
Genes (7): ACSL5 CBS FGFR4 SLC2A3 OTUB1 CD274 SLC7A11
